Paper: PMC5783470
Source: Rummagene, which extracts columns of genes from supplementary tables. Genes are given as human symbols even where the study used another organism, and not in the table's order.

Column: mmr-17-02-2211.nxml--Node_1
Caption: (Fig. 11). The 10 protein pairs with the highest combined scores are listed in **Table VIII**  Ten prominent protein-protein interaction nodes according to the Search Tool for the Retrieval of Interacting GenesDNMT3AECT2KIF23CCNE2LEF1BIRC5MCM6E2F1
Genes (7): CHEK1, AXIN2, KIF23, BIRC5, E2F1, DNMT1, RACGAP1

Column: mmr-17-02-2211.nxml--Node_2
Genes (8): ECT2, BIRC5, KIF23, E2F1, MCM6, CCNE2, DNMT3A, LEF1
